Paper: PMC3658001
Gene lists read by software from the paper's tables and supplementary files (Rummagene). Names were converted to human gene symbols, whatever the organism studied; row order is not kept.

Column: ncomms2074-s1.pdf-36-Gene_Symbol
Caption: Supplementary InformationSupplementary Figures S1-S12 and Supplementary Tables S1-S9
Genes (18): HDAC2, NCOR1, RCOR1, SIN3A, MCM10, AURKB, PCNA, BIRC5, UHRF1, AURKA, POLD1, NPM1, NUCLEOLIN, DNMT1, CBX1, MCM7, HDAC1, MCM2
